Paper: PMC10618738
Source: Rummagene, which extracts columns of genes from supplementary tables. Genes are given as human symbols even where the study used another organism, and not in the table's order.

Column: mcr-23-0323_supplementary_data_file_s1_suppsd1.xlsx-Sheet1-Unnamed_0
Caption: RT-qPCR array of DUBs. RQ values of EWS cell lines normalized to GAPDH, represented as fold change relative to hMSC  Click here for additional data file
Genes (63): ATXN3 ATXN3L BAP1 BRCC3 CYLD JOSD1 JOSD2 MPND MYSM1 OTUB1 OTUB2 OTUD1 OTUD3 OTUD4 OTUD5 OTUD6B PSMD14 STAMBP STAMBPL1 TNFAIP3 UCHL1 UCHL3 UCHL5 USP1 USP10 USP12 USP14 USP16 USP17L2 USP17L7 USP18 USP19 USP20 USP21 USP22 USP24 USP25 USP27X USP28 USP29 USP30 USP31 USP32 USP33 USP34 USP35 USP36 USP37 USP38 USP40 USP42 USP43 USP44 USP45 USP46 USP47 USP48 USP49 USP51 USP8 USP9X VCPIP1 ZRANB1
